Paper: PMC13586480
Gene lists read by software from the paper's tables and supplementary files (Rummagene). Names were converted to human gene symbols, whatever the organism studied; row order is not kept.

Column: ADVS-9999-e77756-s007.xlsx-ENCODE_NGS-term2; ADVS-9999-e77756-s005.xlsx-Expression_Proportion-RBP_name; ADVS-9999-e77756-s005.xlsx-Binding_Signal-RBP_name; ADVS-9999-e77756-s005.xlsx-Expression_Proportion_LOMO-RBP_name; ADVS-9999-e77756-s005.xlsx-Binding_Signal_LOMO-RBP_name; and 13 more
Genes (46): TARDBP SRSF7 SF3B4 SRSF1 U2AF2 QKI HNRNPU AQR SF3B1 ZRANB2 PCBP2 FMR1 PRPF4 RBM5 PCBP1 TRA2A HNRNPA1 GPKOW SND1 RBM22 SAFB MATR3 HNRNPL BUD13 CDC40 SUGP2 PTBP1 PPIG RBM15 KHSRP SMNDC1 U2AF1 TIA1 HNRNPC HNRNPM EWSR1 GEMIN5 EFTUD2 KHDRBS1 NONO TIAL1 DDX42 NCBP2 SRSF9 PRPF8 SF3A3

Column: ADVS-9999-e77756-s010.xlsx-unbiasedness-term2; ADVS-9999-e77756-s010.xlsx-effectiveness-term2; ADVS-9999-e77756-s002.xlsx-Original-term2; ADVS-9999-e77756-s002.xlsx-LOMO-term2; ADVS-9999-e77756-s002.xlsx-comPara-term2; and 3 more
Genes (47): PCBP1 NCBP2 RBM15 PPIG FMR1 PRPF4 SF3B1 QKI PRPF8 SF3A3 PCBP2 HNRNPM HNRNPU MATR3 EFTUD2 HNRNPC SF3B4 HNRNPL BUD13 SND1 GPKOW SRSF1 SRSF9 SRSF7 KHSRP EWSR1 PTBP1 ZRANB2 GEMIN5 RBM5 CA3 SMNDC1 TARDBP NONO U2AF2 SUGP2 RBM22 KHDRBS1 U2AF1 TRA2A DDX42 CDC40 TIA1 AQR SAFB HNRNPA1 TIAL1
